Gene lists read by software from the paper's tables and supplementary files (Rummagene). Names were converted to human gene symbols, whatever the organism studied; row order is not kept.

Genes (43): AHNAK2 ALDH5A1 ANKRD22 ARHGDIA ARMCX2 BMP3 BTLA CCDC166 CEP83 CFAP46 CHD2 CNTNAP1 CRYBG3 CYP3A43 DNAAF4 DPYD F11 GLYR1 HEATR5B LRP4 MAPKBP1 MIA3 MYO9A NALCN NCOA2 NEUROD4 NLRP5 PAXIP1 PCSK1 RAG1 RASAL2 REM1 RP1 SAMD9 SEMA6A SORCS1 SPTBN1 TREML2 TSPOAP1 TTC3 WDFY3 ZNF502 ZNF761
Column: 12935_2020_Article_1337.nxml--Gene_symbol
Caption: stop codon occurrence and 34 moderate mutations resulting in single amino acid changes, while **1**  SNPs of high and moderate predicted impact in CAMA-1_ribociclib_resistant cells compared to parental CAMA-1 cellsMIA3BTLASAMD9ARMCX2WDFY3SEMA6AALDH5A1ARHGDIAMAPKBP1SORCS1RAG1NEUROD4NALCNAHNAK2MYO9ACHD2CNTNAP1NLRP5HEATR5BSPTBN1TTC3ZNF502CRYBG3BMP3TREML2DPYDRASAL2CFAP46CEP83TSPOAP1ZNF761PAXIP1RP1NCOA2GLYR1DNAAF4CYP3A43LRP4F11CCDC166ANKRD22REM1PCSK1

Genes (147): AQP3 ASF1B ATAD2 BARD1 BLM BRCA1 BRIP1 CCNE2 CDC25A CDC45 CDC6 CDCA5 CDCA7 CDCA7L CDK1 CDK2 CDKN2C CDT1 CENPU CHAF1A CHAF1B CHEK1 CLSPN CNIH2 CTNNAL1 CYP4F8 DDIT4 DEK DHFR DONSON DTL DYRK1B E2F1 E2F2 E2F7 E2F8 ELAVL2 ESCO2 EXO1 FAM111B FANCI FBXO5 FEN1 FOS GINS1 GINS2 GLB1L2 GMNN H1-2 H1-4 H1-5 H2AC11 H2AC12 H2AC13 H2AC14 H2AC16 H2AC17 H2AC20 H2AC21 H2AC4 H2AC6 H2AC8 H2AX H2BC11 H2BC12 H2BC13 H2BC14 H2BC15 H2BC17 H2BC18 H2BC21 H2BC26 H2BC5 H3C1 H3C10 H3C11 H3C12 H3C13 H3C2 H3C4 H4C1 H4C11 H4C16 H4C2 H4C3 H4C4 H4C5 H4C8 HELLS HMGB2 IL17RB IL17REL LHX4 MAD2L1 MCM10 MCM2 MCM3 MCM5 MCM6 MCM7 MMS22L MND1 MNS1 MSH6 MXD4 NEMP2 NR4A1 NRM ORC1 ORC6 PCLAF PCNA PDZD4 PIM1 PLCG2 PMAIP1 PNPLA7 POLD3 POTEE PRIM1 PSMC3IP RAD51 RAD51AP1 RAD54L RBL1 RFC2 RIBC2 RRM2 SEC31B SERHL2 SLBP SPC25 TARP TCF19 THRSP TIPIN TK1 TP53INP1 TRIM46 TUB TYMS UGT8 UHRF1 UNG WDR76 ZNF367 ZNF750
Column: 12935_2020_1337_MOESM1_ESM.xlsx-STable_1-Unnamed_1
Caption: After months of continuous ribociclib treatment, resistance to ribociclib emerged (CAMA-**1**)  Additional file 1: Table S1. Differentially expressed genes in CAMA-1 cells in response to 1 µM ribociclib treatment for 12 h. Detailed data from Fig. 1, Panel D. Table S2. Differentially expressed genes in CAMA-1_ribociclib_resistant cells in response to 1 µM ribociclib treatment for 12 h. Detailed data from Fig. 1, Panel C. Table S3. Spheroid area of spheroids plated in different composition under different treatments. Raw data of three replicates and statistical analysis in each time point of the summarized data in Fig. 2, Panel B are shown here. Table S4. Differentially expressed genes between CAMA-1 and CAMA-1_ribociclib_resistant cells under no treatment. Detailed data from Additional file 2: Figure S1. Table S5. Pathway enrichment scores for the Hallmark pathways in comparison of untreated CAMA-1 and untreated CAMA-1_ribociclib_resistant cells. Additional data to Fig. 3, Panel A. Table S6. Spheroid area of spheroids plated in different composition under different treatments. Raw data of three replicates and statistical analysis in each time point of the summarized data in Fig. 4, Panel B are shown here

Genes (66): ATAD2 CCNE2 CDC25A CDC45 CDC6 CDCA7 CDT1 CHAF1B CLSPN DTL E2F2 E2F7 E2F8 EXO1 FAM111B GINS2 H1-2 H1-4 H1-5 H2AC11 H2AC12 H2AC13 H2AC14 H2AC16 H2AC17 H2AC20 H2AC21 H2AC4 H2AC8 H2BC11 H2BC13 H2BC14 H2BC17 H2BC18 H2BC26 H2BC5 H3C1 H3C10 H3C11 H3C12 H3C2 H3C3 H3C4 H4C1 H4C11 H4C2 H4C3 H4C4 H4C5 HELLS IL17RB MCM10 MCM2 MCM5 MCM7 ORC1 PCNA PRIM1 RAD51 RRM2 TCF19 TYMS UGT8 UHRF1 WDR76 ZNF367
Column: 12935_2020_1337_MOESM1_ESM.xlsx-STable_2-Unnamed_1

Genes (622): A4GALT AACS AADAT ABCA1 ABCA12 ABCA4 ABCC2 ABCC3 ABHD4 ABTB2 ACE ACTA2 ADAM19 ADCY1 ADCY2 ADD3 ADGRA2 ADGRF4 ADI1 ADORA1 ADORA2A ADRA2A AGPAT4 AHR AHRR AIFM3 AKR7A2 AKR7A3 AKR7L ALDH1A3 ALDH3B1 ALDH4A1 ALPK1 ALS2CL AMDHD1 AMOT AMZ1 ANGPT1 ANKRD22 ANTXR1 ANXA1 AQP3 ARC ARHGAP24 ARHGAP30 ARL4D ARMCX3 ARMCX6 ARSJ ASAP2 ASNS ATP10D ATP11B AUTS2 AZGP1 B3GALT5 B4GALNT2 B4GALT5 BACE2 BAIAP3 BAMBI BBOX1 BCL11B BCL2 BDH1 BDKRB2 BEX2 BEX3 BGN BHLHA15 BIN1 BIRC3 BMF BMP4 BRINP3 BTG2 C17orf107 C1QTNF1 C1QTNF6 C1orf115 C1orf116 C1orf21 C2CD4C C3 C3orf70 C5AR1 C5AR2 CA11 CACNA1G CACNA1H CACNA1I CACNA2D1 CACNB1 CAMK2B CBARP CBR3 CCDC15 CCDC191 CCDC9B CCNB3 CDC42EP5 CDH10 CDH11 CDK14 CDK6 CDKN2C CDSN CEACAM6 CEBPD CECR2 CEL CEP295NL CFAP61 CFB CGAS CHAC1 CHD5 CHI3L2 CHRD CILP2 CLCA2 CLDN1 CLEC3A CMBL CNTLN CNTNAP1 CNTNAP2 COL12A1 COL16A1 COL18A1 COL21A1 COL6A2 COL7A1 COXFA4L3 CPA4 CPAMD8 CPLANE1 CRABP2 CRAT CRIM1 CRYAB CRYM CSF1R CTNNBIP1 CTSV CXCR4 CYP1A1 CYP1A2 CYP1B1 CYP2S1 DAB2 DBI DCP1B DDIT3 DDIT4 DDX60L DENND2C DENND5B DHRS2 DHX37 DIO1 DLC1 DNAJA4 DNAJC1 DNAJC6 DNMBP DSEL DTX4 DUSP2 ECM1 EDARADD EDN2 EEIG2 EFNA5 EFR3B EFS EGR3 ELAVL2 ELF5 ELOVL2 EML5 ENC1 ENDOD1 ENG ENPP1 ENTREP1 EPDR1 EPGN EPHA4 EPHB6 EPOR EPPK1 ESR1 EVC F2R FABP7 FAM3B FAT1 FAT4 FBLN1 FBP1 FBXO17 FCN2 FGFR2 FGFR4 FHIP1A FHL2 FJX1 FKBP10 FKBP11 FLT3 FNDC10 FOS FOSB FOXC1 FSIP1 FSIP2 FSTL3 FUT3 FYN FZD6 GALNT7 GBP2 GBP3 GCNT1 GDF15 GEM GFPT2 GGT1 GGT5 GJA1 GLS2 GLUD2 GLYATL2 GMPR GNAI1 GNAO1 GPM6B GPR158 GPR161 GPX8 GRAMD2A GRIK4 GRK3 GSTM4 GUCY1A2 GULP1 H3C3 HCAR1 HCN4 HEATR4 HECW2 HES7 HLA-F HMOX1 HNMT HOXC6 HPN HS3ST3A1 HS3ST3B1 HSD11B2 HSD17B1 HSPA2 HSPB8 HYDIN IAH1 ICMT ID4 IFI44 IFI44L IFITM10 IGFBP3 IGFBP5 IGSF5 IL20 INAVA INHBE IQGAP2 IRF9 IRS2 ISYNA1 ITGA2 ITPKB JAG1 JCAD KCNH3 KCNMA1 KCNQ5 KCTD12 KIF1A KIF21B KIF5C KLF7 KLHDC1 KNDC1 KRT16 KRT17 KRT6A KRT75 KSR1 L1CAM LAMB3 LDHD LDLRAD4 LDLRAP1 LDOC1 LGALS3BP LGI1 LIF LMO1 LONRF2 LOXL2 LRG1 LRIG3 LRP12 LRP2 LRRC31 LYN MAP1A MAP1B MAP2 MAP3K1 MAP3K12 MAP7D3 MAPK15 MAPT MARK1 MATN3 MBNL2 MCAM MCUB MDK MED12L MFGE8 MFSD2A MGAM MGST3 MICAL2 MID2 MLIP MMP12 MMP15 MMP16 MMP24 MMRN2 MOB3B MPPED2 MS4A7 MSLN MTARC2 MTCL1 MTMR11 MTSS1 MUCL1 MYCN NABP1 NALF1 NAV3 NBL1 NCOR2 NDRG1 NDRG4 NECAB1 NEIL1 NEK3 NELL2 NES NLRC5 NME4 NMU NNT NOL4L NPIPB11 NPNT NPY1R NR4A2 NR6A1 NRP1 NSMAF NTN1 NWD1 OAS1 OGDHL OLFML3 OXCT1 P2RX7 PADI2 PADI3 PAPLN PCDH19 PCDH7 PCDH9 PCDHB3 PCDHB8 PCDHGA11 PCDHGB1 PCDHGB7 PDE3B PDE4D PDLIM1 PDZD2 PDZK1 PEG10 PEG3 PFN2 PGCKA1 PHACTR2 PHGDH PHLDB2 PKD1L1 PKIG PLA2G4F PLAAT3 PLCE1 PLCH1 PLEKHO1 PLIN4 PLIN5 PLPPR3 PLXNB3 PNPLA3 PPFIA4 PPIE PPP1R3C PRICKLE2 PRKACB PROX1 PRR36 PRSS23 PRTG PSD3 PTGES PTGR1 PTPRG PTPRM PXDN QPRT RAB3B RAB6B RAPGEFL1 RASAL1 RASD1 RASD2 RASGRF1 RASGRP1 RASL11B RCN1 REEP1 RET RETREG1 RFESD RGL3 RGS16 RGS18 RHOB RHOBTB1 RHOBTB3 RHOF RHOV RIMKLA RIPOR3 RIPPLY3 RNF125 ROBO2 RORA RPS6KA2 RRAS2 RTL5 RUNX2 RYR2 S100A8 S100A9 SACK1A SAMD4A SAP30 SBSN SCARB1 SCNN1A SCNN1B SCNN1G SCRN1 SDC1 SEC14L2 SEC24D SELENOP SEMA3B SEMA5A SEMA6B SEPTIN11 SERPINA3 SETBP1 SFMBT2 SGPP2 SH3KBP1 SH3RF2 SHROOM2 SIN3B SIPA1L2 SIX2 SKAP2 SLC12A2 SLC12A3 SLC16A2 SLC16A3 SLC16A7 SLC22A15 SLC24A3 SLC26A2 SLC29A4 SLC43A1 SLC5A8 SLC7A11 SLC7A5 SLC7A8 SLC9A2 SLC9A7 SLCO4C1 SLITRK6 SMARCD3 SMIM14 SMOX SNCG SNX22 SNX25 SOCS2 SORBS1 SOX11 SP100 SPACA6 SPARC SPATA13 SPNS2 SPRED1 SPRR3 SPTSSB SRC SSTR2 ST3GAL5 ST6GALNAC2 STAT6 STC2 STRA6 STS STXBP1 STYK1 SULF2 SUSD4 SYNC SYNPO SYNPO2 SYT9 SYTL5 TARP TBC1D1 TBKBP1 TCHH TENM3 TET1 TEX14 TEX19 TFPI TGFB2 TGFBR2 TGFBR3L TGM1 THBD THBS1 TIAM1 TIGD7 TLR6 TMC8 TMEM150C TMEM25 TMEM40 TMEM45B TMPRSS2 TMPRSS3 TNFAIP3 TNIK TOX3 TP63 TPK1 TPM2 TPRG1 TRIM58 TRIM6 TRIM7 TSPYL2 TTC28 TUBB6 TXNIP UGT1A6 ULBP1 VCAN VSIG10L VTN VWA7 WNT6 WSB2 YBX3 ZBTB20 ZDHHC11 ZDHHC4 ZFHX2 ZFP36L1 ZNF135 ZNF214 ZNF221 ZNF385D ZNF419 ZNF439 ZNF516 ZNF518B ZNF528 ZNF530 ZNF549 ZNF583 ZNF703 ZNF704 ZNF773 ZNF93 ZSCAN18
Column: 12935_2020_1337_MOESM1_ESM.xlsx-STable_4-Unnamed_1

Paper: PMC7301982
